Source: Rummagene, which extracts columns of genes from supplementary tables. Genes are given as human symbols even where the study used another organism, and not in the table's order.

Genes (706): AAK1, ABL1, ABL2, ACVR1, ACVR1B, ACVR1C, ACVR2A, ACVR2B, ACVRL1, ADCK1, ADCK2, ADCK5, ADK, ADPGK, AGK, AK1, AK2, AK3, AK4, AK5, AK7, AKT1, AKT2, AKT3, ALDH18A1, ALK, ALPK1, ALPK2, ALPK3, AMHR2, ANKK1, ARAF, ATM, ATP23, ATR, AURKA, AURKB, AURKC, AXL, BCKDK, BCR, BLK, BMP2K, BMPR1A, BMPR1B, BMPR2, BMX, BRAF, BRD2, BRD3, BRD4, BRDT, BRSK1, BRSK2, BTK, BUB1, BUB1B, CALM1, CALM2, CALM3, CAMK1, CAMK1D, CAMK1G, CAMK2A, CAMK2B, CAMK2D, CAMK2G, CAMK2N1, CAMK4, CAMKK1, CAMKK2, CAMKV, CASK, CDADC1, CDC42BPA, CDC42BPB, CDC42BPG, CDC7, CDK1, CDK10, CDK11A, CDK11B, CDK12, CDK13, CDK14, CDK15, CDK16, CDK17, CDK18, CDK19, CDK2, CDK20, CDK3, CDK4, CDK5, CDK5R1, CDK5R2, CDK6, CDK7, CDK8, CDK9, CDKL1, CDKL2, CDKL3, CDKL4, CDKL5, CDKN1A, CDKN1B, CDKN1C, CDKN2B, CDKN2C, CDKN2D, CERK, CERT1, CHEK1, CHEK2, CHKA, CHKB, CHUK, CIB2, CILK1, CIT, CKB, CKM, CKMT2, CKS1B, CKS2, CLK1, CLK2, CLK3, CLK4, CMPK1, COASY, COMMD3, COQ8B, CPNE3, CRIM1, CRKL, CSF1R, CSK, CSNK1A1, CSNK1A1L, CSNK1D, CSNK1E, CSNK1G1, CSNK1G2, CSNK1G3, CSNK2A1, CSNK2A2, CSNK2B, DAPK1, DAPK2, DAPK3, DBF4, DCK, DCLK1, DCLK2, DCLK3, DDR1, DDR2, DGKA, DGKB, DGKD, DGKG, DGKH, DGKI, DGKK, DGKQ, DGUOK, DLG1, DLG2, DLG3, DLG4, DMPK, DSTYK, DTYMK, DUSP21, DYRK1A, DYRK1B, DYRK2, DYRK3, DYRK4, EEF2K, EFNA3, EFNA4, EFNA5, EFNB3, EGFR, EIF2AK1, EIF2AK2, EIF2AK3, EIF2AK4, ELP1, EPHA1, EPHA2, EPHA3, EPHA4, EPHA5, EPHA6, EPHA7, EPHA8, EPHB1, EPHB2, EPHB3, EPHB4, EPHB6, ERBB2, ERBB3, ERBB4, ERN1, ERN2, ETNK1, ETNK2, EXOSC10, FASTK, FCSK, FER, FES, FGFR1, FGFR2, FGFR3, FGFR4, FGFRL1, FGR, FLT1, FLT3, FLT4, FN3K, FN3KRP, FRK, FXN, FYN, GAK, GALK1, GALK2, GCK, GK, GK2, GNE, GOLGA5, GRK1, GRK2, GRK3, GRK4, GRK5, GRK6, GRK7, GSK3A, GSK3B, GTF2H1, GUCY2C, GUCY2D, GUCY2F, GUK1, HASPIN, HCK, HIPK1, HIPK2, HIPK3, HIPK4, HK1, HK2, HK3, HSPB8, HUNK, HUS1, IGF1R, IGF2R, IKBKB, IKBKE, IKBKG, ILK, INSR, INSRR, IP6K1, IP6K2, IP6K3, IPMK, IPPK, IRAK1, IRAK2, IRAK3, IRAK4, ITK, ITPK1, ITPKA, ITPKB, ITPKC, JAK1, JAK2, JAK3, KCNH2, KCNH8, KDR, KHK, KIT, KSR1, KSR2, LATS1, LATS2, LCK, LIMK1, LIMK2, LMBR1, LMTK1, LMTK2, LMTK3, LRRK1, LRRK2, LTK, LYN, MAGI1, MAGI2, MAGI3, MAK, MAP2K1, MAP2K2, MAP2K3, MAP2K4, MAP2K5, MAP2K6, MAP2K7, MAP3K1, MAP3K10, MAP3K11, MAP3K12, MAP3K13, MAP3K14, MAP3K15, MAP3K19, MAP3K2, MAP3K20, MAP3K3, MAP3K4, MAP3K5, MAP3K6, MAP3K7, MAP3K8, MAP3K9, MAP4K1, MAP4K2, MAP4K3, MAP4K4, MAP4K5, MAPK1, MAPK10, MAPK11, MAPK12, MAPK13, MAPK14, MAPK15, MAPK3, MAPK4, MAPK6, MAPK7, MAPK8, MAPK9, MAPKAPK2, MAPKAPK3, MAPKAPK5, MARK1, MARK2, MARK3, MARK4, MAST1, MAST2, MAST3, MAST4, MASTL, MATK, MELK, MERTK, MET, MINK1, MKNK1, MKNK2, MLKL, MOK, MOS, MPP1, MPP2, MPP3, MST1R, MTOR, MUSK, MVK, MYLK, MYLK2, MYLK3, MYLK4, MYO3A, MYO3B, N4BP2, NADK, NAGK, NEK1, NEK10, NEK11, NEK2, NEK3, NEK4, NEK5, NEK6, NEK7, NEK8, NEK9, NIM1K, NLK, NME1, NME2, NME3, NME4, NME5, NME6, NME7, NPR2, NRBP1, NRBP2, NRK, NTRK1, NTRK2, NTRK3, NUAK1, NUAK2, NUCKS1, NUP62, OXSR1, PACSIN1, PAK1, PAK2, PAK3, PAK4, PAK5, PAK6, PANK1, PANK2, PANK3, PANK4, PAPSS1, PAPSS2, PASK, PBK, PCK1, PCK2, PDGFRA, PDGFRB, PDGFRL, PDIK1L, PDK1, PDK2, PDK3, PDK4, PDPK1, PDXK, PEAK1, PFKFB1, PFKFB2, PFKFB3, PFKFB4, PFKL, PFKM, PFKP, PGK1, PGK2, PHKA1, PHKA2, PHKB, PHKG1, PHKG2, PI4K2A, PI4K2B, PI4KA, PI4KB, PIK3C2A, PIK3C2B, PIK3C2G, PIK3C3, PIK3CA, PIK3CB, PIK3CD, PIK3CG, PIK3R1, PIK3R2, PIK3R3, PIK3R4, PIK3R5, PIKFYVE, PIM1, PIM2, PIM3, PINK1, PIP4K2A, PIP4K2B, PIP4K2C, PIP5K1A, PIP5K1B, PIP5K1C, PIP5KL1, PKDCC, PKIA, PKIB, PKLR, PKM, PKMYT1, PKN1, PKN2, PKN3, PLK1, PLK2, PLK3, PLK4, PMVK, PNCK, PNKP, POMK, PRAG1, PRKAA1, PRKAA2, PRKAB1, PRKAB2, PRKACA, PRKACB, PRKACG, PRKAG1, PRKAG2, PRKAG3, PRKAR1A, PRKAR1B, PRKAR2A, PRKAR2B, PRKCA, PRKCB, PRKCD, PRKCE, PRKCG, PRKCH, PRKCI, PRKCQ, PRKCSH, PRKCZ, PRKD1, PRKD2, PRKD3, PRKDC, PRKG1, PRKG2, PRKX, PRP4K, PRPS1, PRPS1L1, PRPS2, PSKH1, PSKH2, PSTK, PTK2, PTK2B, PTK6, PTK7, PXK, RAF1, RBKS, RELA, RET, RFK, RIOK1, RIOK2, RIOK3, RIPK1, RIPK2, RIPK3, RIPK4, RNASEL, ROCK1, ROCK2, ROR1, ROR2, ROS1, RPS6KA1, RPS6KA2, RPS6KA3, RPS6KA4, RPS6KA5, RPS6KA6, RPS6KB1, RPS6KB2, RPS6KC1, RPS6KL1, RSKR, RYK, SBK1, SCYL1, SCYL3, SGK1, SGK2, SGK3, SHPK, SIK1, SIK2, SIK3, SKAP1, SLK, SMG1, SNRK, SPEG, SPHK1, SPHK2, SRC, SRMS, SRP72, SRPK1, SRPK2, SRPK3, STK10, STK11, STK16, STK17A, STK17B, STK24, STK25, STK26, STK3, STK31, STK32A, STK32B, STK32C, STK33, STK35, STK36, STK38, STK38L, STK39, STK4, STK40, STKLD1, STRADA, STRADB, STYK1, SYK, TAB1, TAF1, TAF1L, TAOK1, TAOK2, TAOK3, TBCK, TBK1, TEC, TEK, TESK1, TESK2, TEX14, TGFBR1, TGFBR2, TGFBR3, THNSL1, TJP2, TK2, TLK1, TLK2, TNIK, TNK1, TNK2, TNNI3K, TP53RK, TPD52L3, TPK1, TRIB1, TRIB2, TRIB3, TRIM27, TRIO, TRPM6, TRPM7, TSKS, TSSK1B, TSSK2, TSSK3, TSSK4, TSSK6, TTBK1, TTBK2, TTK, TWF1, TWF2, TYK2, TYRO3, UCK1, UCK2, UCKL1, UHMK1, ULK1, ULK2, ULK3, ULK4, VRK1, VRK2, VRK3, WEE1, WHR1, WNK1, WNK2, WNK3, WNK4, XYLB, YES1, ZAP70
Column: 41388_2020_1284_MOESM11_ESM.xlsx-MCF7_PalboR-siRNA; 41388_2020_1284_MOESM11_ESM.xlsx-MCF7_LTED_PalboR-siRNA; 41388_2020_1284_MOESM11_ESM.xlsx-T47D_PalboR-siRNA; 41388_2020_1284_MOESM11_ESM.xlsx-T47D_LTED_PalboR-siRNA
Caption: (siRNA) targeting 709 kinases in the palbociclib-resistant cell lines (Fig. 5a and Supplementary File **S4**)  Supplementary File S4

Genes (278): ABCC5, ABCF1, ABI1, ABI2, ACLY, ADD3, ADSL, AGO2, AHNAK, AKAP11, AKT1S1, ALKBH5, ALYREF, ANKHD1, ANKRD28, AP3D1, APBB2, ARFGAP2, ARFGEF1, ARHGAP17, ARHGEF10, ARHGEF26, ARHGEF5, ARHGEF7, ARK2N, ARPC1B, ARPC5L, ARPP19, ARRB1, ATRX, BAD, BAG3, BAG6, BASP1, BCAS1, BCLAF1, BICD2, BNIPL, BOD1L1, BRAF, BRWD1, BUD13, C11orf52, C1orf226, CALU, CAMK2D, CAMKK2, CAMSAP2, CARMIL1, CBX5, CCNL2, CD2AP, CDC42EP1, CDH1, CDK13, CEP170B, CFL1, CGN, CHAF1B, CHMP3, CLDN3, CLSPN, CNOT12, COL11A1, CRIP2, CRTC3, CSTF2, CTNNAL1, CTTNBP2NL, DBNL, DCAF10, DDB2, DDX28, DEK, DNAJC9, DOCK6, DOCK7, DSP, DSTN, DTX3L, DYNC1LI2, EDC4, EEF1D, EIF3A, EIF4B, EIF4G1, EMD, EPPK1, EPS15L1, ERF, ETFA, FILIP1L, FKBP15, FLNB, FRMD8, GAB2, GAL, GATAD2B, GIGYF1, GIGYF2, GOLM1, GPRC5C, GSTM3, HDGFL2, HERC1, HIVEP3, HNRNPK, HNRNPM, HOMER3, HSP90AB1, IL1RAP, IRS2, ITPRID2, IWS1, JPH1, JUNB, KIAA1671, KIF1A, KIF20A, KLC2, KLC3, KLC4, KRT18, LAD1, LIMA1, LIMCH1, LMO7, LSM14A, LUZP1, MACIR, MAGED2, MAP3K1, MAP3K20, MAP3K7, MAP4, MAP7D1, MAPT, MARK2, MAZ, MDC1, MFAP1, MIDEAS, MINK1, MLPH, MTFR1, MTSS2, MVB12A, MVD, MYH10, NBN, NCAPH2, NCOA2, NDRG3, NEDD1, NELFE, NOLC1, NPAS3, NPM1, NPY1R, NUCLEOLIN, NUF2, NUMA1, NUP210, OSBPL11, OSBPL1A, OTUD7B, PALLD, PALM3, PARD3, PAWR, PCYT1A, PDAP1, PDLIM1, PFKL, PHC3, PHIP, PHLDB1, PI4KB, PKP2, PLEC, PLEKHA5, PLEKHA6, PODXL2, POLD3, PPHLN1, PPP1R12A, PPP1R3D, PPP1R9B, PPP4R2, PPP4R3A, PRAG1, PREX1, PRKAR1A, PRKD1, PRPSAP2, PRRC2A, PRRC2B, PSMD11, PTPN12, PTPN13, R3HDM1, RAB11FIP1, RAD18, RAP1GAP, RBM14, RBM17, RELCH, REPS1, REPS2, RIN1, RNF169, RNH1, RPP38, RPS6, RPS6KB1, S100A13, S100A16, SACK1H, SAMHD1, SASH1, SCRIB, SEC16A, SEC22B, SENP2, SET, SF3B1, SH2D4A, SKA3, SLC43A2, SLC4A1AP, SLC9A1, SLTM, SMARCA5, SMARCC2, SORBS3, SP110, SPINDOC, SQSTM1, SRFBP1, SRRM1, SRRM2, STAT1, STBD1, STK11IP, STK3, STX6, SUGP2, SVIL, SYTL2, TANC2, TBC1D1, TBC1D16, TBC1D4, TBC1D9B, TBX2, TFAP4, THRAP3, TIMELESS, TMPO, TNRC6C, TNS2, TP53BP1, TPR, TRA2A, TWF1, UBE4B, UBR5, USP20, USP32, VCL, YAP1, YBX3, ZBTB7A, ZC3H13, ZC3HC1, ZCCHC17, ZNF704, ZNF830
Column: 41388_2020_1284_MOESM9_ESM.xlsx-filtered_LTED991RvsLTED-Unnamed_3
Caption: data. MCF7 LTEDPalboR cells showed increased abundance of cyclin D1 and CDK5 (Supplementary File **S2**)  Supplementary File S2

Genes (271): ABI1, ACACA, ADD1, ADD3, AFF4, AGFG1, AHCTF1, AHNAK, AHNAK2, AJUBA, AKAP11, ALDOA, ALG3, AMOTL2, ARAP1, ARHGAP21, ARHGAP29, ARHGAP35, ARHGEF16, ARHGEF18, ARID3A, ASAP1, ASMTL, ATP2B1, ATXN2, BAG3, BCAS1, BCL2L11, BCR, BNIPL, BRI3BP, BRWD1, C1orf226, CAMSAP3, CBARP, CDC42BPB, CDC42EP1, CDC42EP4, CDK18, CDR2L, CDV3, CENPU, CEP170B, CGN, CHAMP1, CIT, CLDN3, CLINT1, COG5, COPA, CREBZF, CRTC3, CSNK1E, CTNND2, DBN1, DBNDD1, DCLK1, DDX39A, DDX55, DENND4C, DOCK6, DOCK7, DSP, DUT, DYNC1LI1, EEF2, EIF4G1, EIF4G2, EPPK1, EPS8, EVL, FASN, FGD6, FLNA, FRMD8, FTSJ3, GBF1, GCN1, GORASP2, GREB1, GRHL1, GRIP1, GUCY1A1, H1-10, HACD3, HARS2, HECW2, HIVEP2, HMGA1, HMOX1, HNRNPM, HOMER3, HSPA9, HSPB8, HTATSF1, HUWE1, IFNGR1, IL1RAP, IRF2BP2, IRS2, IRX5, KANK1, KAT7, KDM2A, KIAA0930, KIF13A, KIF1C, KLC2, KLC4, KRI1, LARP7, LASP1, LIG1, LIMA1, LMNA, LPIN3, LSR, LUZP1, MAP7D1, MAPK1, MARCKS, MARCKSL1, MARK2, MAVS, METTL14, MINDY1, MINK1, MISP, MKI67, MTCL1, MTFR1, MTSS2, MYO9B, NCK1, NIBAN2, NOP2, NPAS3, NSL1, NSUN4, NT5C2, NUMA1, NUP153, OSBP, OSBPL11, PACS2, PACSIN3, PARD3, PBX2, PCYT1A, PDAP1, PFKFB2, PFKP, PGRMC2, PHF8, PHLDA2, PHLDB1, PKP2, PLEC, PLEKHN1, PNISR, PPFIA1, PPL, PPM1H, PPP1R12A, PPP1R3D, PRKAR2B, PRKCD, PROSER2, PRPSAP2, PRRC2A, PSMA5, PSMB10, PVR, PWP1, PXN, RAB3GAP2, RABGAP1, RALGAPA2, RALGPS2, RANBP2, RB1, RBBP8NL, RBL2, RBM14, RECQL4, REPS1, RETREG3, RNF113A, RNF169, RPL34, RRBP1, RTKN, S100A16, SACK1B, SACK1G, SACK1H, SAMD1, SCML2, SEC22B, SEC61B, SEMA4B, SETD2, SH2B2, SH2D3A, SIPA1L1, SIRT1, SLC35B2, SLC3A2, SLC43A2, SLC4A7, SLC7A2, SLC7A5, SLTM, SMAD3, SPDEF, SPINDOC, SQSTM1, SRPK2, SRRM2, STARD10, SVIL, SYNPO2, TBC1D9B, TBX2, TCF3, TFIP11, TGOLN2, TK1, TLK1, TMEM132A, TMPO, TNIP1, TNRC18, TNS3, TOMM70, TOR1AIP1, TRA2B, TRAF7, TRAFD1, TRAPPC14, TRIM16, TRIM28, TRIP10, TRPS1, TXNRD3, UBE2J1, UBE2O, UBR4, UFD1, UNK, USP20, USP5, USP8, UTP14A, VASP, VCL, WASHC4, WASL, WNK1, WWC2, XPO6, XPR1, YTHDC2, ZC3H11A, ZC3HC1, ZCCHC17, ZCCHC8, ZNF185, ZNF217, ZNF827, ZYX
Column: 41388_2020_1284_MOESM9_ESM.xlsx-filtered_MCF7991RvsMCF7-Unnamed_3
Caption: data. MCF7 LTEDPalboR cells showed increased abundance of cyclin D1 and CDK5 (Supplementary File **S2**)  Supplementary File S2

Paper: PMC7299844
